Source: Rummagene, which extracts columns of genes from supplementary tables. Genes are given as human symbols even where the study used another organism, and not in the table's order.

Genes (5): CYP3A5, MAOB, NT5E, PLD4, SULT2B1
Column: jcav15p1848s1.pdf-0-Gene

Paper: PMC10905408
